Gene lists read by software from the paper's tables and supplementary files (Rummagene). Names were converted to human gene symbols, whatever the organism studied; row order is not kept.

Genes (158): ALDH4A1 ARHGAP4 ARL8A ARL8B ATP1B1 ATP1B2 ATP1B3 ATP6V0E1 ATP6V1B2 ATP6V1C1 ATP7A AVPR1B BAX BCL6 BDNF BRS3 BSND BTK CACNG4 CADM1 CALML3 CALR CD24 CDA CDC42BPA CDC42BPG CDC42EP2 CDK5 CDK5RAP2 CDKN3 CELA2B CHEK2 CHRNA3 CHRNA4 CHRND CHUK CLCN2 CNR2 COPS5 CREB5 CSF3 CSNK1A1 CST8 CSTA CTSV CXCL13 CXCL16 CXCL2 CYTH4 DDC DDX17 DRD3 DTX1 DUSP12 DUSP6 ELK3 ERCC2 EXTL2 FABP5 FBLN2 FBXO3 FDX1 FUT2 GALR2 GDI2 GNB2 GTF2A1 HCRTR2 HDAC5 HLCS HSD17B4 HTATIP2 HTR3A HTR7 ID4 IL12B IL2 IL4R INPP4B INSR IRAK1 IRS1 ITPR3 KCNC3 KCNH1 KCNK4 KCNQ5 KISS1R KIT KPTN KRT19 LATS1 LDLRAP1 LPCAT1 LTA4H MAP3K20 MMP20 MOB1B MSH6 MST1R MTRF1 NAT2 NEU4 NLK NMBR OGT ORC2 PCSK6 PCSK9 PDGFRB PLA2G6 PLCH1 PLD1 POLR3K POP7 PPP1CA PREP PREX1 PRKAR2B PRNP PTGS1 PTPRB PYY RAD23B RAD54B RANGAP1 RAPGEF3 RHOH RIT1 RNF217 RPL29 RPL34 SCG5 SERPINI2 SGSM3 SH3BP2 SHROOM2 SKAP2 SLC13A4 SLC5A7 SLC6A14 SLC6A5 SLC7A10 SMARCE1 SUZ12 TOP2A TPMT TRAF7 TRIM23 UBE2C UCHL3 UPK1A UQCRH USP2 VCAN XPC ZNF146 ZNF281
Column: pone.0123047.s005.xlsx-Table_S4_C5_MF_trt_5_-_trt_0-Unnamed_43
Caption: Romer Molecular Function gene set analysis comparing 5 mg/kg morphine (trt5) to control (trt0).(XLSX)  Click here for additional data file

Genes (154): ALDH5A1 ARHGAP5 ARL8B ATP1B2 ATP1B3 ATP2A1 ATP6V1B2 ATP6V1C1 ATP7A ATP7B AVPR2 BCL2 BCLAF1 BID C3AR1 CACNA1A CACNG5 CADM3 CALML5 CALU CD4 CDC42BPA CDC42BPB CDK11A CDK5R1 CDSN CELA3A CES1 CHKA CHRNA4 CHRNA6 CHRNE CIT CLCN3 CPAP CREB1 CREBBP CRHR1 CSNK1D CTF1 CTSO CXCL14 CXCL2 CXCL3 CYLC2 DDX19B DIS3 DNAJC3 DRD4 DUSP7 DYRK1B DYRK2 ECH1 ENO1 ESR2 FABP7 FBN1 FBXO7 FDXR FUT1 FUT4 GALR3 GMIP GNB3 GTF2A1L HDAC6 HSD17B7 HTR3B HUWE1 IDH1 IL21 IL5RA INPP5D IRAK2 IRS1 ITGB2 JAZF1 JMY KATNA1 KCNA1 KCNC4 KCNH2 KCNK5 KCNS1 KISS1R KLRB1 KPNA1 KRT2 LAX1 LIG4 LIMA1 LRAT LTK MDM2 MLH1 MMP23B MUSK MUTYH NCOA3 NLRC4 NMUR1 ORC3 PABPC1 PARG PCSK9 PDGFRL PIGA PIK3R1 PLCB2 PLD1 PLD2 PLG POLRMT PPP1R3C PPP1R8 PRKCI PROC PTPRC QRFP RAB11FIP5 RAD50 RAD51 RAP1GAP RAPGEF4 RECQL RIT1 RIT2 RPL35 SC5D SERPINA5 SFN SHB SLA SLC17A1 SLC6A2 SLC6A5 SLC6A6 SLC7A11 SMURF1 SPG7 SPINK5 STX1B TP53 TPI1 TPMT TRDMT1 TRIM23 UBE2C UBE2D2 UFD1 USP4 VEGFA YBX1 ZNF345
Column: pone.0123047.s005.xlsx-Table_S4_C5_MF_trt_5_-_trt_0-Unnamed_44
Caption: Romer Molecular Function gene set analysis comparing 5 mg/kg morphine (trt5) to control (trt0).(XLSX)  Click here for additional data file

Genes (150): ALDH6A1 ARHGDIA ATP1B3 ATP2A1 ATP2A2 ATP6V1C1 ATP7A ATP7B AXL BCKDK BCL2L1 BEST1 BMP10 BNC1 C5AR1 CACNA1B CALR CAMKK2 CARD8 CCS CD40 CDC42BPB CDC42BPG CDK11B CDK7 CELA3B CENPF CEP290 CHN2 CHRNA6 CHRNA7 CHUK CLCA1 CLCN4 CLK1 CREBBP CREBL2 CRHR2 CSNK1E CTSS CX3CL1 CXCL16 CXCL3 CXCL5 DCTN3 DDX23 DLC1 DRD5 DUSP8 E2F1 ECE2 ECHS1 EPC1 ESRRG FAF1 FBXW2 FCN1 FUT5 FXN GC GNG10 GTF2B HCRTR2 HDAC7 HERC1 HSD3B1 IDH3B IL3 IL6R INPP5E IRS1 JAK2 JUNB KATNB1 KCNA1 KCND3 KCNH3 KCNK6 KCNS3 KIF13B KLRG1 KPNA2 KRT31 LCK LRPPRC LYN MAGI1 MALT1 MC2R MCAT MDM4 MMP24 MSH2 NAGA NME1 NMUR2 NNT NRP1 NSD3 ORC4 OXSM PAIP1 PKIA PLCD1 PLD2 PLD3 PLG POFUT3 POMGNT1 PPP1R3D PREP PRIM1 PRSS1 PTAFR PTK7 PTPRD RABGAP1 RAD1 RAD51AP1 RAPGEF2 RAPGEF5 RECQL4 RIT2 RLN1 RND3 RPL37 RUSC1 SCD SH3BP5 SHC1 SLA2 SLC17A2 SLC6A5 SLC6A6 SLC6A9 SLC7A2 SMURF2 SPACA3 SPINT1 STAB2 TAPBP TRDMT1 TRPC1 TSC1 UBE2C UBE2D2 UBE2D3 USP1 USP5 ZNF146
Column: pone.0123047.s005.xlsx-Table_S4_C5_MF_trt_5_-_trt_0-Unnamed_45
Caption: Romer Molecular Function gene set analysis comparing 5 mg/kg morphine (trt5) to control (trt0).(XLSX)  Click here for additional data file

Genes (150): ADGRB1 ALDH7A1 ARHGDIB ATP2A1 ATP2A2 ATP2A3 ATP7A ATP7B ATP8B1 BCKDK BIRC5 BMP4 BMPR1A BPTF BSND CACNA1C CALCRL CALU CANX CARD9 CCT8L2 CDC42BPG CDC42EP2 CDK11A CDK9 CDKL5 CEP57 CES2 CFD CGN CHRNA7 CHRNB2 CIT CLCA2 CLCNKA CLK2 CREG1 CRY1 CSNK1G2 CTCF CXCL1 CXCL2 CXCL5 CXCL6 DDX43 DES DOCK1 E2F6 ECE2 EDNRA EEA1 EHHADH ERF F2R FCN2 FOXC2 FPGS FUT2 FUT6 GCKR GLDC GLTP GNG11 GTF2F1 HDAC8 HSD3B2 IDH3G IL36RN IL6ST INPP5K IPO7 KAT2A KCNA10 KCNE1 KCNH4 KCNIP3 KCNK7 KIF20B KISS1R KIT KPNA3 KRT1 KRT5 LATS1 LLGL1 LSP1 MAPRE1 MCHR1 MCL1 MDM2 MEP1B MERTK MIA2 MMP28 MSH6 NAA15 NAGLU NPBWR1 NRP2 NSD3 NUAK2 ORC5 PAIP2 PAIP2B PKIG PLCE1 PLD3 PNPLA3 PPP2CB PREP PRIM2 PROC PRSS2 PTPRE RAB35 RACGAP1 RAD50 RAPGEF6 RASA1 RBMS1 RHAG RND3 ROR1 RPL38 RRAGA RUVBL1 SH2B2 SKAP1 SLC17A3 SLC6A6 SLC6A9 SLC7A10 SLC7A4 SNX9 SOCS1 SPINT2 SST STUB1 TCP1 TGFBR3 TH TREH TRPC3 UBE2D2 UBE2D3 UBE2E1 UGCG USP11 USP6 VWF
Column: pone.0123047.s005.xlsx-Table_S4_C5_MF_trt_5_-_trt_0-Unnamed_46
Caption: Romer Molecular Function gene set analysis comparing 5 mg/kg morphine (trt5) to control (trt0).(XLSX)  Click here for additional data file

Genes (148): ADGRB2 AFDN ALDH8A1 ARHGDIG ATP2A2 ATP2A3 ATP2B1 ATP7B ATP8B1 BABAM2 BCKDK BLOC1S2 BMPR1A BMPR1B BPTF BRCA1 CACNA1A CACNA1D CAMKK2 CAPN9 CAV2 CCKAR CDC42EP5 CDK11A CDK11B CDKL1 CFI CFTR CHRM1 CHRNA1 CHRNA7 CHRNB2 CHRNB3 CLASP1 CLCA4 CLCNKB CLK1 CLK3 CRTC1 CSNK2A1 CTSA CXCL10 CXCL3 CXCL6 CXCL9 CXCR2 DICER1 DLX2 DMD DOCK2 E4F1 ELANE ENO1 ENPP2 ERAP2 F2RL2 FEV FKBP9 FOXH1 FUT4 FUT7 FXYD2 GATB GMFB GNG3 GPAA1 GPX2 GTF2F2 IL4 IL7R IMPDH1 KAT2B KCNA2 KCNE2 KCNIP2 KCNMB1 KLF12 KPNB1 KRIT1 KRT6B LAT2 LAX1 LAYN LCK LYN MAP1S MAP2K7 MC2R MET MMP1 MMP3 MTHFD1 MUTYH NAA16 NAE1 NAGPA NMBR NPBWR2 NTRK1 OXSR1 PAIP2B PIF1 PLCH1 PNPLA8 PPP1R1B PPP2R2A PROC PRSS1 PRSS3 PTGES3 PTPRF RAD9A RAE1 RAPGEFL1 RASA2 RASAL1 RHCG ROR2 RPA1 RPL39 RRAGA RRAGB RUVBL2 SAT1 SH2D2A SKAP2 SLC17A4 SLC6A8 SLC7A10 SLC7A11 SLC7A5 SMPD1 SOCS2 SOCS3 SPP2 STC1 SYVN1 THBS2 TOMM20 TRPC4 TYR UBE2D3 UBE2E1 UBE2H UGGT1 USP12 USP7 ZWINT
Column: pone.0123047.s005.xlsx-Table_S4_C5_MF_trt_5_-_trt_0-Unnamed_47
Caption: Romer Molecular Function gene set analysis comparing 5 mg/kg morphine (trt5) to control (trt0).(XLSX)  Click here for additional data file

Genes (151): ADGRB3 ALDH9A1 ARHGEF1 ATP2A3 ATP2B1 ATP2B3 ATP8B1 BLOC1S3 BMPR1A BMPR1B BPTF BRSK2 BTC BUD31 CACNA1B CACNA1E CANX CAPS CCDC88A CCKBR CCT8 CDK11B CDK5RAP2 CDKL5 CDS1 CERK CERT1 CHMP1A CHRM3 CHRNA2 CHRNB3 CHRNB4 CIDEA CLASP2 CLCN1 CLK2 CLP1 CNGA3 CSNK2A2 CXCL1 CXCL11 CXCL5 CXCL8 CXCL9 CYSLTR1 DKC1 DLX3 DOCK4 DSP ECD ENO2 ENPP3 F10 F2RL3 FDX1 FLG FOXN3 FOXO1 FUT5 FUT8 GATB GCLC GMFG GNGT1 GRK5 GSR GTF2H1 IDH1 IL5 IL9R IMPDH2 KCNA3 KCNG2 KCNJ1 KCNMB2 KLF7 KRT9 LAX1 LCK LDB1 LGALS12 MADD MAP3K10 MAP3K12 MARCKS MAS1 MCHR1 MINPP1 MMP10 MMP8 MRE11 MST1R MTHFD2 MYLIP NAT1 NEU1 NMUR1 NOTCH4 PCNA PDGFRA PIF1 PLD1 POT1 PPP2R3B PRDX6 PRKAR1A PRSS1 PRSS2 PRSS36 PTPRG RALBP1 RASA3 RASGRP4 REV3L REXO2 RPA2 RPL3L RRAGB RRAGC RYK SCIN SEC61B SETX SH2D3A SLA SLC11A2 SLC17A7 SLC6A9 SLC7A11 SLC7A2 SLC7A6 SMARCE1 SMPD2 SRC STC2 STMN1 TAOK3 TAPBP THBS1 THBS4 TOR1A TRAF6 TRPC5 TUFM UBE2E1 UBE2E2 UBE2K UGGT2 USP13 USP8 YBX3
Column: pone.0123047.s005.xlsx-Table_S4_C5_MF_trt_5_-_trt_0-Unnamed_48
Caption: Romer Molecular Function gene set analysis comparing 5 mg/kg morphine (trt5) to control (trt0).(XLSX)  Click here for additional data file

Genes (145): ALOX12 ARHGEF10L ATP2B1 ATP2B3 ATP2B4 BCAM BMPR1B BNIP3 BRSK2 BTK C1D CACNA1C CACNA1F CAPN9 CAVIN2 CBLB CCT8 CD160 CD1D CDKL5 CDKN2A CEPT1 CFTR CHD1 CHEK2 CHRM5 CHRNA3 CHRNB4 CHRND CLCN2 CLIP1 CLK3 CLPP CNGB1 CPNE3 CSNK2B CTBP1 CTNS CXCL12 CXCL6 CXCL8 DAPK1 DBF4 DLX6 DRD1 DSPP DUSP11 EDF1 EIF2B1 ENO3 ENPP7 F11 FECH FOXO3 FOXP3 FPR1 FUT6 FUT9 GCA GCLM GPS1 GSPT1 GTF2I HAAO HDLBP IDH3B IL7 KCNA4 KCNH1 KCNJ10 KCNMB3 LCK LDHA LGALS3 LLGL1 MAML1 MAP3K11 MAP3K13 MBD1 MC2R MEFV MMP12 MMP9 MRGPRX2 MSH2 MTMR14 MUSK MYO9B NAT2 NEU4 NIT1 NMUR2 NPM1 OPCML PAICS PDGFRB PEX1 PF4 PINK1 PLD2 PLP2 PPP5C PRKAR2B PRSS2 PRSS3 PTPRH PURA RASA4 RCBTB2 RNASE1 RNGTT RPA3 RPL4 RRAGC SAMD4A SCG5 SH2D3C SKIC2 SLA2 SLC13A4 SLC20A1 SLC7A11 SLC7A2 SLC7A4 SLC7A8 SMPD1 SMPD4 SOAT1 STAM SUN2 TAPBP TEK TIMP1 TLR2 TMPRSS6 TOR1B TRAF7 TRH TSPOAP1 UBE2H UBE2L3 UGT1A8 USP14 USP9X ZACN
Column: pone.0123047.s005.xlsx-Table_S4_C5_MF_trt_5_-_trt_0-Unnamed_49
Caption: Romer Molecular Function gene set analysis comparing 5 mg/kg morphine (trt5) to control (trt0).(XLSX)  Click here for additional data file

Genes (141): ALOX12B ARHGEF11 ATP2B3 ATP2B4 ATP2C1 BDKRB1 BNIP3L BRSK2 BTK C3 CACNA1D CACNA1G CAPS CBFB CBLC CD300C CD3D CDC42BPA CDKN2B CERK CFTR CHD1 CHD2 CHKA CHRNA4 CHRND CHRNE CILP CLCN3 CLN6 CLP1 CNN2 COASY CORIN CRIM1 CTCF CXCL13 CXCL9 DAPK2 DBNL DMBX1 DRD2 DST DZIP3 EID1 EIF2B2 EPM2A F12 FECH FPR2 FUBP3 FUT7 FXYD2 GALNT1 GATAD2A GDA GLRA1 GMPS GPD2 GPS2 GTPBP2 HCFC2 HMOX2 HSD17B4 IDH3G INHA KCNA5 KCNH2 KCNJ12 KCNMB4 LDB1 LDHB LGALS4 MAML2 MAP2K7 MAP3K13 MAPK8IP1 MAPT MC3R MECP2 MMP13 MTMR2 MTSS1 NCOA3 NF1 NMBR NR4A3 NTHL1 NUCLEOLIN OPRD1 PADI3 PAPPA PDGFRL PDSS1 PEX26 PF4 PLD3 PPP6C PRKACB PRKN PRSS3 PRSS36 PTPRJ RASAL1 RCC1 RHOH RNASE2 RORB RPA4 RPL41 SCG5 SEPHS1 SH3BGR SHC1 SLC20A2 SLC22A3 SLC7A4 SLC7A5 SLC7A9 SLC9A1 SMARCA1 SMPD2 SNX9 SOAT2 TARDBP TEP1 TGFBR1 TIE1 TIMP2 TNFAIP6 TOB1 TOR1A TRIM23 TSHB TTC1 TUFM UBE2K UBE2L6 UGT8 USP15 XCL1
Column: pone.0123047.s005.xlsx-Table_S4_C5_MF_trt_5_-_trt_0-Unnamed_50
Caption: Romer Molecular Function gene set analysis comparing 5 mg/kg morphine (trt5) to control (trt0).(XLSX)  Click here for additional data file

Genes (137): ADGRV1 ALOX15 ARHGEF17 ATP2B4 ATP2C1 ATP4A BDKRB2 BNIPL BTK C5 CACNA1E CACNA1H CBL CBLB CCS CD3E CD3G CDC42BPA CDC42BPB CDKN2C CERT1 CHD2 CHD3 CHEK2 CHRNA6 CHRNE CHST15 CHUK CLCA1 CLCN4 CNP COTL1 CPA1 CR2 CRKL CXCL14 DAPK1 DAPK3 DDIT3 DLC1 DMRT1 DRD3 EFEMP2 EIF2A EIF2B3 ELF3 F2 F2RL2 FH FPR3 FUT8 GABPA GALNT2 GHRH GLI2 GLRA2 GPX1 GSS GTPBP4 HDAC10 HIF1A HSD17B6 IMPDH1 INHBA KCNA6 KCNH3 KCNJ14 KCNN2 LDB2 LDHC LGALS7 LPAR2 MAML3 MAP3K12 MAP3K3 MAPK8IP2 MC4R MEIS2 MMP14 MSN MTMR3 MYH10 NEFL NMUR1 NRP1 OCA2 OGG1 OPHN1 OPRK1 OXSM PADI4 PAPPA2 PDSS2 PEX6 PFAS PNLIP PRSS36 PTEN PTK7 PTPRK RASAL2 RNASE3 RPL5 S100P SAFB SEPHS1 SERGEF SFN SH3BGRL SLC22A11 SLC30A3 SLC7A5 SLC7A6 SLC9A2 SMAD3 SMARCA2 SMPD4 SOCS2 SPTLC1 SSTR1 SYT1 TERT TMPRSS6 TNFRSF14 TNXB TP53BP2 TPPP TRIM27 UBE2C UBE2L3 UBE2M UCN UGGT1 USP16 XCL1 XCL2 XYLT1
Column: pone.0123047.s005.xlsx-Table_S4_C5_MF_trt_5_-_trt_0-Unnamed_51
Caption: Romer Molecular Function gene set analysis comparing 5 mg/kg morphine (trt5) to control (trt0).(XLSX)  Click here for additional data file

Genes (132): ALOX15B ARHGEF2 ATP2C1 ATP4A ATP4B BRAP BRD8 CACNA1F CACNA1S CADM1 CBLC CCNT1 CD3G CD4 CDC42BPA CDC42BPB CDC42BPG CDKN2D CHD3 CHD4 CHKA CHRNA7 CIT CLCA2 CLCNKA CLDN16 CLP1 CPA2 CPNE3 CROCC CSF1R CST3 CTDNEP1 CXCL16 DAPK2 DDX25 DDX54 DMPK DMRT2 DNAJB6 DRD4 EIF2AK2 EIF2B4 ELK3 EPB41 F7 FBP1 FSHR FUT9 GAD1 GALNT3 GHRL GLI1 GLRB GSN HDAC10 HDAC4 HEXIM1 HLCS HMGN1 IDH3B IMPDH2 JAG2 KCNB2 KCNH4 KCNJ15 KCNN3 LGALS8 LPAR2 LPAR3 MAP3K13 MAP3K4 MAPK8IP3 MAX MC5R ME1 MMP15 MNT MRAS MTMR7 MYH9 NEFL NMUR2 NRP2 OPRM1 OPTN PARG PDF PDPN PEPD PIK3R1 PNLIPRP1 PNPLA3 PPP2CA PREX1 PTP4A2 PTPRM RASGRP3 RNASE6 RNF14 ROR1 RPL6 SATB1 SH3BP2 SH3BP5 SIK1 SLC22A6 SLC30A4 SLC7A6 SLC7A8 SLC9A3 SMAD4 SMARCA4 SORBS2 SOS1 SPTLC2 SSTR2 SYTL4 THG1L TMPRSS6 TNFRSF18 TOR1A TUBGCP3 TYRO3 UBE2D2 UBE2L6 UBE3C USP2 UTS2 VAV3 VCAN XCL2
Column: pone.0123047.s005.xlsx-Table_S4_C5_MF_trt_5_-_trt_0-Unnamed_52
Caption: Romer Molecular Function gene set analysis comparing 5 mg/kg morphine (trt5) to control (trt0).(XLSX)  Click here for additional data file

Genes (129): ALOX5 ARHGEF3 ATP4A ATP4B ATP6V0C BRS3 CACNA1G CACNA2D1 CALCA CCS CD4 CD69 CDA CDC42BPB CDC42BPG CDK11A CEP250 CHD4 CHPT1 CHRNB2 CKB CLCA4 CLCNKB CLPX CPA3 CPQ CRIM1 CSNK1A1 CTDP1 CTNNA1 CUBN CUL5 CXCL2 CXCL8 DAPK1 DAPK3 DGKE DNAJC1 DR1 DRAP1 DRD5 DYRK1A EIF2B5 EIF2S2 ELK4 EPB41L4B F9 FBP2 GALNT1 GALNT4 GALR1 GGCX GLI2 HDAC5 HEXIM2 HNF4A HPCAL1 HTR3A HUWE1 IDO1 ISCU KCNC1 KCNIP2 KCNJ3 KCNN4 L2HGDH LGALS9 MAL MAP3K5 MAPK8IP1 MAPT MCHR1 ME2 MED16 MMP16 MSC MSTN MX2 MYO16 NANP NEFM NOCT NOD2 NTRK1 OXTR PABPC1 PGLYRP2 PMS2 PNLIPRP2 PPP2R1A PREX2 PTP4A3 PTPRN RGS1 RNASE7 RNF144B ROR2 RPL7 SAT1 SEC61B SHB SIK2 SLC22A7 SLC30A5 SLC7A8 SLC7A9 SLC9A5 SMAD2 SMARCA5 SMG6 SMUG1 SOCS1 SRC SRCAP SSTR3 TGM3 THY1 TIAM1 TNFRSF1A TOR1A TPP1 TRNT1 TUBGCP5 UBE2D3 UBE2M UBR3 USP21 VEGFA VIP
Column: pone.0123047.s005.xlsx-Table_S4_C5_MF_trt_5_-_trt_0-Unnamed_53
Caption: Romer Molecular Function gene set analysis comparing 5 mg/kg morphine (trt5) to control (trt0).(XLSX)  Click here for additional data file

Genes (128): ADGRL4 AOC2 ARL1 ATP4B ATP6V0C ATP6V0E1 BTN1A1 CACNA1H CACNB1 CADM1 CALCB CD4 CDA CDC42BPG CDH24 CDK11A CDK11B CDK2AP1 CHRNB3 CHUK CKM CLCN1 CLPX CNGA3 COTL1 CPB1 CRKL CSNK1D CXCL3 CXCR4 CYCS DAPK2 DDX17 DDX25 DGKD DGKZ DNMT3L DRAP1 DYRK2 E2F1 EIF4A1 ENO1 EPB42 ERRFI1 FAP FXN G6PC1 GALNT2 GALNT5 GALR2 GLIS2 GLO1 HACD1 HDAC6 HOXA1 HPCAL4 HSPBP1 HTR3B KARS1 KCNC3 KCNJ1 KCNJ4 KCNQ1 KLF7 KMO LDHA LMAN1 MAP3K6 MAPK8IP2 MCTP1 ME3 MED21 MICAL1 MMP17 MRGPRX2 MXD1 MYO6 NCF1 NDP NHERF4 NT5C PDGFRA PDLIM5 PF4 PITRM1 PLS1 PNPLA3 PPP2R1B PTPRN2 RAB3GAP1 RGS11 RNASE8 RNF217 RPAIN RPL7A RYK SERINC1 SIK3 SIRT2 SKAP1 SLC22A8 SLC31A1 SLC7A9 SLC9A6 SMARCAL1 SMARCE1 SOCS3 SP1 SPACA3 SSTR1 SSTR4 STAM SUB1 TAF1 TGM3 TIAM2 TNFRSF1B TPP1 TPP2 TPX2 TUBGCP6 UAP1 UBE2E1 UBE3C UBR5 USP29 WDFY1 ZNF146
Column: pone.0123047.s005.xlsx-Table_S4_C5_MF_trt_5_-_trt_0-Unnamed_54
Caption: Romer Molecular Function gene set analysis comparing 5 mg/kg morphine (trt5) to control (trt0).(XLSX)  Click here for additional data file

Genes (127): ADGRE1 AOC3 ARL2 ATP6V0C ATP6V0E1 ATP6V1B2 C3AR1 CACNA1S CACNB2 CADM3 CASP8AP2 CDA CDC6 CDHR5 CDK11B CDK9 CDKL5 CDSN CELSR3 CHRNB4 CIT CKMT1A CLCN2 CNGB1 CPB2 CSF1R CSF3 CSNK1E CXCL5 CYFIP1 DAPK3 DBR1 DDX17 DDX18 DGKE DHX38 DOCK1 DRG1 DSCAML1 E2F3 EIF2AK1 EIF4A3 EP300 EVPL FARP1 FURIN GALNT3 GALNT6 GALR3 GAR1 GDE1 GMDS GMEB1 HDAC7 HOXC10 HRC HVCN1 IPO5 KCNC4 KCNJ10 KCNJ5 KCNQ2 KPNB1 LDHB LIG4 LMAN2L LOXL2 MAP3K7 MAPK8IP3 MCTP2 MED23 MIOX MLF1 MMP2 MSLN MXD4 MYO9B NT5C2 NTF4 NUDT1 PDGFRB PDZK1 PICK1 PMPCA PNPLA8 PPL PROK2 PTPA PTPN1 PTPRO RALBP1 RGS12 RNASEH1 RPL8 SHC1 SKAP2 SLC10A1 SLC25A11 SLC31A2 SLC9A7 SMURF1 SNRK SNRNP200 SOAT1 SREBF1 SSTR2 SSTR5 TAF1L TAOK3 TDG TEK TERF1 TNFRSF25 TOB1 TPP2 TPX2 TRIM23 TRIO UBE2H UBL4A UBR3 UGP2 UHRF2 UPB1 USP4 UXT ZFYVE1
Column: pone.0123047.s005.xlsx-Table_S4_C5_MF_trt_5_-_trt_0-Unnamed_55
Caption: Romer Molecular Function gene set analysis comparing 5 mg/kg morphine (trt5) to control (trt0).(XLSX)  Click here for additional data file

Genes (122): ADGRE2 AOX1 ARL2BP ATP6V0E1 ATP6V1B2 ATP6V1C1 C5AR1 CACNA2D1 CACNB3 CARD8 CCL1 CDC42BPA CDK11A CDK5R1 CDKL5 CDT1 CEBPG CFTR CHRM1 CHRND CKB CKMT2 CLCN3 CPD CSNK1A1 CSNK1G2 CUL5 CUTA CXCL6 DBNL DDX18 DDX20 DDX25 DFFA DGKZ DMC1 DOCK4 DTX1 E2F4 EEA1 EIF2AK2 EIF4B EPAS1 FARP2 FAU GALNT4 GALNT7 GHSR GTF2A1 GUCY1A2 GZMA HDAC9 HOXC11 HSP90B1 HTR3A IMPA1 IQGAP1 KCNA1 KCND3 KCNJ12 KCNJ6 KCNQ3 LDHC LIMD1 LPL MALT1 MAOB MAP3K9 MED26 MMP20 MOB1B MXI1 NCALD NDUFAB1 NFKBIA NLRP2 NSDHL NT5C3A NUDT6 OPA1 PDGFRL PEX1 PRDX3 PRDX6 PRMT8 PSMC5 PTPN11 PTPRR RALGDS RCE1 RGS14 RNASEH2A RPL9 SLA SLC10A2 SLC25A3 SLC39A2 SLCO1B1 SMURF2 SOAT2 SORBS1 SORBS2 SPHK1 SSTR3 SUPV3L1 TACR1 TAF5 TBX1 TERF2 TGFBR1 TNFRSF4 TP53BP2 TREH TRIM23 UBE2K UBR3 UBR5 USP14 USP5 VAPB WWP1 ZFYVE16
Column: pone.0123047.s005.xlsx-Table_S4_C5_MF_trt_5_-_trt_0-Unnamed_56
Caption: Romer Molecular Function gene set analysis comparing 5 mg/kg morphine (trt5) to control (trt0).(XLSX)  Click here for additional data file

Genes (114): ADGRE3 APEX1 ARRB1 ATP6V1B2 ATP6V1C1 ATP7A CACNB1 CACNB4 CALCRL CARD9 CCL11 CDC42BPB CDK11B CDX2 CENPF CETN1 CFTR CHRM2 CHRNE CKM CLCN4 CLK1 CLP1 CPE CSNK1D CSNK2A1 CXCL9 CYFIP1 DCX DDX20 DDX21 DFFB DGKE DHX38 DMPK DYRK1B E4F1 EIF2AK1 EIF2AK3 EIF4E ERF ERRFI1 FBLN1 FGD1 FXYD1 GALNT5 GALNT8 GNRHR GTF2A1L GUCY1A1 GZMB HEXIM1 HOXC13 HTR3B IMPA2 IQGAP2 ITIH1 KCNA10 KCNE1 KCNJ14 KCNK1 KCNQ5 LNPEP LRPAP1 MAP4K1 MDH1 ME1 MED27 MMP8 NAB2 NEXN NKTR NOD2 NPC2 NT5E OSGIN1 PEX12 PHGDH PTK2B PTPN12 PTPRC PTPRS RAB11B RAB3GAP2 RANBP1 REEP1 RGS16 RPLP0 RPP30 SLA2 SLC12A1 SLC26A4 SLC40A1 SMPD1 SORBS3 SPG7 SPTLC1 SRPK1 SSTR4 STUB1 SYK TACR2 TBX2 TERF2IP TGFBR2 TRAT1 UBE2L3 UBR5 UHRF2 UPF1 USP53 WWP2 XCR1 YKT6
Column: pone.0123047.s005.xlsx-Table_S4_C5_MF_trt_5_-_trt_0-Unnamed_57
Caption: Romer Molecular Function gene set analysis comparing 5 mg/kg morphine (trt5) to control (trt0).(XLSX)  Click here for additional data file

Genes (114): ASPH ATP5IF1 ATP6V1C1 ATP7A ATP7B CACNB2 CACNG1 CASC3 CCKAR CCL13 CDC42BPG CDKL5 CEBPG CEP57 CHD4 CHRM3 CHST15 CKMT1A CLCNKA CLDN16 CLK2 CSNK1E CSNK2A2 CTRC DAPK1 DDX21 DDX23 DFFB DGKZ DICER1 DLG1 DMC1 DYRK2 E2F1 EDF1 EIF2AK4 EIF4E2 ERAP1 ERCC5 ESR2 F10 FBLN2 FGD2 FXYD3 GALNT6 GBE1 GP1BA GTF2F1 GUCY1B1 HEXIM2 HGFAC HOXD10 INPP1 ITPR1 KCNA2 KCNE2 KCNIP2 KCNJ15 KCNK6 KCNS1 LCN1 LOX MAPK1 MARS2 MDK ME1 ME2 MED6 MMP9 NCOR1 NMBR NOS1AP NRAP OCRL OSBP PDGFC PDLIM5 PEX16 PTK6 PTPN14 PTPRR PTPRT RAB13 RANGAP1 RDH10 RGS2 ROPN1B RPLP1 RPP38 RTP1 SLC12A2 SLC34A1 SLC8A1 SMPD2 SNX9 SPTA1 SPTLC2 SRPK2 SSTR5 SYVN1 TACR3 TBX3 TGFBI THOP1 TIE1 TP53 UBE2L6 UHRF2 USP6 VAV3 WRN WWP1 ZDHHC17 ZER1
Column: pone.0123047.s005.xlsx-Table_S4_C5_MF_trt_5_-_trt_0-Unnamed_58
Caption: Romer Molecular Function gene set analysis comparing 5 mg/kg morphine (trt5) to control (trt0).(XLSX)  Click here for additional data file

Genes (112): ATP7A ATP7B ATP8B1 BBOX1 BCL10 CACNB3 CACNG2 CASP10 CCKBR CCL15 CDH24 CEBPZ CFTR CHMP1A CHRM4 CHRNA7 CKMT2 CLCNKB CLK3 CLP1 COX10 CSNK1G2 CSNK2B CTSB DAPK2 DDX23 DDX25 DHCR24 DHX38 DLG1 DMD DMPK DYRK3 E2F6 EGR1 EIF4G3 ERBB2 ERN1 F2R FBN1 FEV FGD4 FGF13 FOXP2 GALNT7 GAR1 GCNT1 GPR135 GUCY2C HCFC1 HIPK2 HOXD9 HTRA1 INPP4B ITPR2 KCNA3 KCNG2 KCNIP3 KCNJ3 KCNQ1 KCNS3 LMTK2 LTA4H MAPK10 MDM2 ME2 MED7 MNAT1 MRC1 MTRR NCOR2 NMUR1 NUP62 PAFAH2 PARVG PEX26 PFKFB1 PGF PICK1 PTK7 PTPN18 PTPRU RAB1A RAD9A RAPGEF2 RDH11 RGS20 RPLP2 RPP40 RRAGA RTP2 SLC12A3 SLC34A2 SLC9A2 SMPD4 SOCS2 SPTAN1 SRCAP STK11 TACR1 TBX5 THY1 TRAF6 TREX1 TRIM27 TSPO UBE2M USP7 WWP1 WWP2 XRCC5 ZMPSTE24
Column: pone.0123047.s005.xlsx-Table_S4_C5_MF_trt_5_-_trt_0-Unnamed_59
Caption: Romer Molecular Function gene set analysis comparing 5 mg/kg morphine (trt5) to control (trt0).(XLSX)  Click here for additional data file

Genes (108): ATP7B ATP8B1 BCKDHA BCR BPTF CACNB4 CACNG4 CASP8 CCL16 CCR5 CDHR5 CELF3 CHRM5 CHST15 CIB1 CIDEA CLK1 CMPK1 CNGA3 COX11 CSNK2A1 CTSD DAPK1 DAPK2 DAPK3 DDX25 DDX39A DLG1 DLGAP5 DMC1 DST DYRK2 E4F1 EGR2 EIF2B2 EIF4H ERBIN ERN2 F2RL2 FBN2 FGD5 FOXP3 FRS2 GABPA GALNT8 GCNT2 GLRA1 GPR139 GUCY2D HCFC2 HIRA HTATIP2 HTRA2 INPP5D ITPR3 KCNA4 KCNH1 KCNJ4 KCNQ2 LETM1 LPA MAPK11 MDM2 ME3 MRTFB MSRB2 MTHFD1 NCF1 NFIL3 NMUR2 PAG1 PCLO PDLIM5 PEX6 PNKP PRDX3 PTPN2 PTPRZ1 RAB22A RAPGEF5 RDH12 RELA RGS3 ROR1 RPS10 RRAGC SAA1 SDCBP SLC12A4 SLC34A3 SLC9A3 SPRR1A SPTBN1 STK3 TACR2 TAF1 TENM1 TERF1 TNXB TP53 TRAF7 TYRO3 UBE3C USP8 WBP11 WWP2 XRCC6 ZER1
Column: pone.0123047.s005.xlsx-Table_S4_C5_MF_trt_5_-_trt_0-Unnamed_60
Caption: Romer Molecular Function gene set analysis comparing 5 mg/kg morphine (trt5) to control (trt0).(XLSX)  Click here for additional data file

Genes (105): ATP8B1 BCKDHB BEST1 BIRC5 CACNG1 CACNG5 CAV2 CCL17 CCR6 CCT8 CDK5R1 CENPC CHRNA1 CIZ1 CLCN3 CLK2 CLP1 CNGB1 COASY COX15 CRIPTO CSNK2A2 CTSE DAPK2 DAPK3 DDX25 DDX39A DDX3X DMPK DMXL2 DNASE1L1 DYNC1I1 DYRK3 ECD EGR3 EIF4A3 EIF5A EXOSC10 F2RL3 FGD6 FGF10 FZR1 GBE1 GCNT3 GDNF GFAP GLRA2 GMEB1 GPR17 GUCY2F HIVEP3 HOXC6 HTATSF1 IDE INPP5E KCNA1 KCNA5 KCNH2 KCNJ5 KCNQ3 LRP1 MAPK12 MAPK8IP1 MDM4 MIOX MMS19 MSRB3 MYLIP NCF2 NHERF1 NPBWR1 NR0B2 PDZK1 PEBP1 PF4 PFKM PLPP1 PLS1 PTPN21 PTPRC RAB27A RASA1 RDH16 RGS4 ROR2 RPS11 RPS6KA4 SAE1 SLC12A7 SLC4A1 SLC9A5 SPRR1B SPTBN2 STK38 TACR3 TAF1L TERF2 TIMM50 TRADD TREX1 TRIM23 UBR3 USP9X XPC ZER1
Column: pone.0123047.s005.xlsx-Table_S4_C5_MF_trt_5_-_trt_0-Unnamed_61
Caption: Romer Molecular Function gene set analysis comparing 5 mg/kg morphine (trt5) to control (trt0).(XLSX)  Click here for additional data file

Genes (106): BCO2 BEST1 BNIP2 BPTF BSND CACNG2 CBY1 CCL18 CCR8 CCS CDC42 CERK CERT1 CGGBP1 CHRNA2 CLIP1 CLK3 COMP COX4I1 CSNK2B CTSG CUL5 DAPK1 DAPK3 DDR1 DDX3X DDX43 DGKE DNASE1L2 DNMT3L DYRK2 EDF1 EGFR EHF EIF2B2 ELAVL2 EPB42 FPR1 GAK GBF1 GCNT1 GCNT4 GHRL GLA GLRB GRK1 GTF2A1 HACL1 HIP1 HMGA1 HSBP1 ILF2 INPP5K KCNA10 KCNA6 KCNH3 KCNJ6 KCNQ5 KEL LRPAP1 MAPK13 MBIP ME1 MNT MT3 NARS1 NDUFA13 NPBWR2 NR1D1 NSDHL PGRMC1 PICK1 PLPP3 PODXL2 PPARGC1B PTPN22 PTPRR RAB27B RASA2 RDH5 RGS5 RPS12 RYK SCIN SCUBE1 SLC12A9 SLC4A2 SLC9A6 SOCS1 SPTBN4 SRC STK38L TAF5 TERF2IP TGFA TPTE TREX1 TREX2 TSPO UBE2C UBR5 USP9Y VEGFD XCL1 XCR1 XRCC5
Column: pone.0123047.s005.xlsx-Table_S4_C5_MF_trt_5_-_trt_0-Unnamed_62
Caption: Romer Molecular Function gene set analysis comparing 5 mg/kg morphine (trt5) to control (trt0).(XLSX)  Click here for additional data file

Genes (101): BDH1 BRCC3 BSND CACNA1A CACNG4 CCDC88A CCL19 CCT8 CCT8L2 CD14 CETN1 CHD1 CHD2 CHRNA3 CLN6 CMPK1 COX4I2 CPNE3 CPNE6 CTSH DAPK2 DDR2 DDX25 DDX43 DDX54 DGKZ DNASE1L3 DOCK4 DYRK3 EID1 EIF4A3 ELAVL4 ELF1 ERCC6 ESPN FPR2 FXYD1 GCNT2 GDF15 GDI2 GMFB GOLGA5 GRPR GSK3B GTF2A1L GYG2 HADHA HSF2 HSF4 HTR3A IMPG1 IRF2 KCNA2 KCNB2 KCNH4 KCNK1 KCNS1 KLK1 LCK LTBP4 MAPK14 MEP1B MTF1 MYNN NDUFA9 NR1H4 OAZ1 PAICS PGRMC2 PHGDH PKD2 PLPP2 POLA1 PTEN PTPN3 RAB28 RAD9A RASAL1 RDH8 RGS6 RPS13 SDCBP SHROOM1 SKAP1 SLC13A2 SLC4A3 SLC9A7 SPDYA ST13 STK4 TERT TGM1 THPO TUBE1 UBE2D2 UHRF2 VCPIP1 VWF WRN XCL2 XRCC6
Column: pone.0123047.s005.xlsx-Table_S4_C5_MF_trt_5_-_trt_0-Unnamed_63
Caption: Romer Molecular Function gene set analysis comparing 5 mg/kg morphine (trt5) to control (trt0).(XLSX)  Click here for additional data file

Genes (97): BDH2 CABP1 CACNA1A CACNA1B CACNG5 CCL2 CD160 CD4 CDC42 CFTR CHD2 CHD3 CHD4 CHRNA4 COASY COX5A CR2 CRIM1 CRIP1 CTSK DAPK3 DDX54 DDX56 DGKE DHX38 DMPK DNASE2 EID1 EIF2B2 ELF3 ELK1 EPB42 ERN1 ETF1 EZR FPR3 FXYD3 GCNT3 GH1 GMFG GMIP GTF2F1 GTF2H1 GYS2 HADHB HCRTR2 HTATIP2 HTR3B HTT IMPG2 IRF3 KCNA3 KCNC1 KCNIP2 KCNK15 KCNS3 KLK2 MAN1A1 MAPK15 MINPP1 MMP1 MYEF2 NDUFS1 NR2F2 OAZ2 OPCML PICALM POSTN PPEF1 PRKCD PRKN PTK2 PTPN4 RAB2A RASAL2 RB1 RDH10 RGS9 RPS14 SDCBP2 SHROOM2 SLC13A4 SLC4A4 SPDYC SPR STAM SURF1 TEK TESC TFAP2B TGM2 TRIP6 TUBG1 UBE2D3 WWP1 XRN2 YBX1
Column: pone.0123047.s005.xlsx-Table_S4_C5_MF_trt_5_-_trt_0-Unnamed_64
Caption: Romer Molecular Function gene set analysis comparing 5 mg/kg morphine (trt5) to control (trt0).(XLSX)  Click here for additional data file

Genes (97): AKR1E2 BLVRA CACNA1B CACNA1C CAMK2N1 CCL20 CCS CD244 CD74 CERT1 CHD1 CHD3 CHD4 CHMP1A CHRNA1 CHRNA5 COX5B CRIP2 CRKL CST3 CTSL DDR1 DDX25 DDX56 DGKZ DHX38 DMC1 DUSP1 DUSP21 EIF4A3 ELK3 ENO1 EPAS1 ERCC6 ERN2 EWSR1 FLII FSHR GAR1 GCNT4 GLMN GMIP GPS1 GZMA HCCS HCFC1 HIPK3 HPGD HVCN1 ID1 ILF3 INA IRF4 ITGA2B KCNA4 KCNC3 KCNJ1 KCNK6 KLK8 MAN1B1 MAPK4 MMP10 MTMR14 MYOD1 NDUFS2 NOX1 NRIP1 OAZ3 OPRD1 PC PEX12 PIGK PPEF2 PRG2 PTPN12 PTPN5 RAB30 RAD51 RASGRP3 RDH11 RELA RPS15 SHROOM3 SIPA1 SLC15A1 SLC5A5 SMC1A SQSTM1 STUB1 TGM3 TIE1 TINF2 TRAPPC10 UBE2E1 VILL WWP2 ZNF638
Column: pone.0123047.s005.xlsx-Table_S4_C5_MF_trt_5_-_trt_0-Unnamed_65
Caption: Romer Molecular Function gene set analysis comparing 5 mg/kg morphine (trt5) to control (trt0).(XLSX)  Click here for additional data file

Genes (95): BLVRB CACNA1C CACNA1D CARD8 CCL21 CCT8L2 CD28 CDA CHD2 CHD4 CHRNA2 CHRNA6 CIB1 CIITA COX7A1 CPNE3 CSF1R CSN2 CTSV CUBN DDR2 DGKE DHX38 DHX8 DMPK DUSP11 DYRK1A ELK4 EP300 EPB42 ERN1 EXOSC2 FAF1 FLNA GABARAPL2 GABBR1 GFUS GLRA1 GPS2 GTF3C4 GYG2 HCFC2 HDC HEXB HRH1 HUNK ID2 IFNA13 IRF4 IRF7 IVL KCNA1 KCNA5 KCNC4 KCNJ10 KCNQ1 KLKB1 LARGE1 MAN1C1 MAPK7 MMP12 MTMR2 NCOA6 NDUFS3 NSD1 OPRK1 PCCA PDC PHEX PIGU PKD2 PPM1A PTPN6 PYCARD RAB31 RASGRP4 RBFOX1 RDH12 REG3A RPS15A RPS6KA4 SLC15A2 SLCO1A2 SMC2 SMTN SOS1 TGM5 TNK2 TOB1 TOP2A TRIM28 UBE2H UQCRC1 VIM ZER1
Column: pone.0123047.s005.xlsx-Table_S4_C5_MF_trt_5_-_trt_0-Unnamed_66
Caption: Romer Molecular Function gene set analysis comparing 5 mg/kg morphine (trt5) to control (trt0).(XLSX)  Click here for additional data file

Genes (95): ANOS1 CACNA1D CACNA1E CASP1 CAT CCL22 CD300C CDC42BPA CFTR CHD3 CHRNA3 CHRNA7 CIRSR CIZ1 CLPX COX7A2L CRIM1 CSNK1A1 CSRP1 CTSO DGKA DGKD DGKZ DHX8 DHX9 DMC1 DRG2 DUSP12 DYRK2 ENO1 EPAS1 ERCC6 ERN2 EXOSC7 FGD1 FXYD5 GABBR2 GALK1 GLRA2 GUCA1A GYS2 HERC1 HES6 HPGD HRH2 ID3 IFNA14 IKBKE IRF8 JMY KCNA10 KCNA6 KCND3 KCNJ12 KCNQ2 LGMN LTC4S MAGT1 MAPK8 MCTP1 MMP13 MTMR3 NDUFS4 NFATC4 OPRM1 PAWR PCCB PDE6G PIAS2 PLA2G15 PPM1B PTPN7 RAB33A RAD9A RCBTB2 RDH16 RPL29 RPS16 SAE1 SCN11A SIT1 SLC16A7 SLCO1B1 SMC3 SORBS1 THY1 TOP2B TP53BP2 TRIM27 TSSK2 UBE2K UGDH UQCRH YKT6 ZW10
Column: pone.0123047.s005.xlsx-Table_S4_C5_MF_trt_5_-_trt_0-Unnamed_67
Caption: Romer Molecular Function gene set analysis comparing 5 mg/kg morphine (trt5) to control (trt0).(XLSX)  Click here for additional data file

Genes (90): CACNA1E CACNA1F CASP8AP2 CBR1 CCL23 CD33 CDC42BPB CHD4 CHRNA1 CHRNA4 CHRNB1 CITED2 COMP COX7B CRKL CSNK1D CTCF CTSS DDX17 DGKD DHRS3 DHX9 DMPK DSCAML1 DYRK2 EFNA3 EIF4A3 ENPP2 ERN1 ESR2 FARS2 FGD2 GABARAP GABARAPL2 GALR1 GCK GLRB GUCA1B HIPK2 HPRT1 HRH3 ID4 IFNA16 ILK IPO5 ISL1 JUNB KCNA2 KCNB2 KCNE1 KCNJ14 KCNQ3 KLHL3 LTF MAPK9 MCTP2 MGAT2 MLYCD MMP14 MTMR7 NDUFS7 NFE2 OXTR PDE6H PEX14 PFAS PLA2G7 POLR2I PPM1D PTPN9 RAB35 RCC1 RDH5 RIPK2 RPS17 SCN1B SDCBP2 SERPINA5 SLC17A2 SLCO1B3 SMC4 SOCS1 SPTA1 TPRKB TSC2 TSSK3 TTK UBE2L3 VAV3 ZDHHC17
Column: pone.0123047.s005.xlsx-Table_S4_C5_MF_trt_5_-_trt_0-Unnamed_68
Caption: Romer Molecular Function gene set analysis comparing 5 mg/kg morphine (trt5) to control (trt0).(XLSX)  Click here for additional data file

Genes (88): CACNA1F CACNA1G CASP9 CBR3 CCL24 CD3G CDC42BPG CHRNA2 CHRNA6 CHRNB2 CLOCK CLPX COX8A CPNE6 CSF1R CSNK1E DCT DDX18 DGKE DHX38 DPEP1 DRG2 DUSP2 DYRK3 EEA1 EFNA4 EIF4A3 EP300 ERCC6 ERN2 ETV1 FAU FGD4 GABARAPL1 GALK1 GALR2 GUCA1C HASPIN HIRA HPS4 HTR1A HTR3A IFI16 IFNA17 IPO7 IRAK1 ITGA2B JUN KAT2A KCNA3 KCNC1 KCNE2 KCNJ15 KCNQ5 KRT1 MASP1 MEX3B MGAT4A MMP15 MVD NANP NCR1 NDUFS8 NFE2L3 NHERF4 PEX7 PFDN5 PLEKHA1 POLR2K PPM1G PTPRA RAB3A RDH8 RIMS1 RPS18 SCN2A SFTPD SIAH1 SIT1 SLC17A3 SPDYA SPTAN1 SUPT4H1 TRIB3 TSSK4 TWF1 UBE2L6 VAV3
Column: pone.0123047.s005.xlsx-Table_S4_C5_MF_trt_5_-_trt_0-Unnamed_69
Caption: Romer Molecular Function gene set analysis comparing 5 mg/kg morphine (trt5) to control (trt0).(XLSX)  Click here for additional data file

Genes (86): CACNA1G CACNA1H CCKBR CCL25 CD4 CDK2 CDO1 CHRNA3 CHRNA7 CHRNB4 CNBP CRIP1 CSNK1A1 CSNK1G2 CUL5 DDX17 DDX20 DGKG DMC1 DMP1 DPP4 DUSP3 DYRK2 EEF1A1 EFNB3 EGFR EPAS1 ERCC3 ERCC8 ETV5 FBL FGD5 GABARAPL2 GALR3 GCK GUCA2B HMGA1 HSP90AA1 HTR1B HTR3B IFNA2 IKZF4 IQGAP1 IRAK2 JUNB KAT2B KCNA4 KCNC3 KCNG2 KCNJ3 KCNS1 KRT14 LARGE1 MASP2 MGAT4B MMP16 MYL2 NFKB2 NHERF2 NLK NOX4 NT5C NTHL1 PI3 PIAS1 PIK3R1 PLEKHA2 PPM1M PRDM4 PTPRB RAB3B RNF139 RPS19 RUNDC3A SCN2B SIGLEC7 SLC17A4 SLC22A12 SPDYC SPR SPTB SUPT5H TSSK6 TXK UBE2M YWHAG
Column: pone.0123047.s005.xlsx-Table_S4_C5_MF_trt_5_-_trt_0-Unnamed_70
Caption: Romer Molecular Function gene set analysis comparing 5 mg/kg morphine (trt5) to control (trt0).(XLSX)  Click here for additional data file

Genes (87): AKR1E2 CACNA1H CACNA1S CCL26 CD24 CD46 CDSN CHRNA4 CHRNB2 CHRNE CNOT7 COX10 CRIP2 CSNK1D CSNK2A1 CYB5A DDX18 DDX21 DGKI DMPK DNASE1L2 DUSP4 DYRK3 ECE2 EGFR EIF2AK1 EIF2B2 ERCC3 ERCC6 ETV6 FGD6 FMR1 FXYD2 GALK1 GC GCGR GCLC HOXC6 HSPA4L HSPB2 HTR1D HVCN1 IFNA21 IGSF1 ILF3 IQGAP2 IRAK3 JUND KAT6B KCNA5 KCNC4 KCNH1 KCNJ4 KCNS3 KRT15 MAGT1 MAP3K20 MBTPS2 MMP17 MTAP NCS1 NFKBIB NQO1 NSMAF NT5C2 ODC1 PKIA PLEKHA3 PLRG1 PPIC PPP1CA PTPRC RAB3D RABIF RNF14 RPS2 SCN4A SERGEF SIGLEC8 SLC17A5 SMARCC1 SPTBN1 SQSTM1 TAP1 TYK2 UBE3C ZC3HC1
Column: pone.0123047.s005.xlsx-Table_S4_C5_MF_trt_5_-_trt_0-Unnamed_71
Caption: Romer Molecular Function gene set analysis comparing 5 mg/kg morphine (trt5) to control (trt0).(XLSX)  Click here for additional data file

Genes (85): CACNA1S CACNA2D1 CCL27 CD27 CD69 CENPF CHRNA6 CHRNB3 CILK1 CIMAP1B CLDN3 COX11 CREB1 CSN2 CSNK1E CSNK2A2 DDX20 DDX23 DGKK DNASE1L3 DRG2 DUSP5 ECEL1 EEF1A1 EIF2AK1 EIF4A3 ERBB2 ERCC8 ERF EVX1 FIZ1 FUS FXN G3BP1 GCK GFUS GHRHR HASPIN HOOK3 HSBP1 HTR1E IFNA4 IGFBP3 IL17F JAZF1 KALRN KCNA1 KCNA6 KCND3 KCNH2 KCNJ5 KDM5A KLF13 KRT17 MEP1A MGAT2 MMP2 NFYC NOTCH4 NOX1 NQO2 NT5C3A OGG1 PIP4K2B PKIG PPID PPP1R13L PPP1R3C PREX1 PTPRD RAB4A RASSF1 RNF144B RPS20 SCN4B SLC17A7 SMARCC2 SOS1 SPTBN2 SRC STAB2 TAP2 TOP2A TYRO3 UBR3
Column: pone.0123047.s005.xlsx-Table_S4_C5_MF_trt_5_-_trt_0-Unnamed_72
Caption: Romer Molecular Function gene set analysis comparing 5 mg/kg morphine (trt5) to control (trt0).(XLSX)  Click here for additional data file

Paper: PMC4386824 (part 3 of 41)
